Paper: PMC9732005 (part 1 of 2)
Gene lists read by software from the paper's tables and supplementary files (Rummagene). Names were converted to human gene symbols, whatever the organism studied; row order is not kept.

Column: 41598_2022_25524_MOESM5_ESM.xlsx-ensembl_gene-ENSG00000002834
Caption: poorer than those of genes selected by TD-based unsupervised FE (Table S2D and Data **S5**)  Supplementary Information 5
Genes (130): ACTB, ACTG1, ACTN1, ACTN4, APLP2, ARF1, ARPC2, ATP5MC3, ATP5MG, B2M, BTG1, CALM2, CALR, CANX, CAP1, CCL20, CD63, CD81, CDKN1A, CFL1, CHCHD2, CHI3L1, CSDE1, CTSD, CXCL8, DBI, DUSP6, EEF2, EIF4G2, ENO1, FAU, FCER1G, FTH1, FTL, GAPDH, GDF15, GRN, HLA-A, HLA-B, HMGA1, HNRNPU, HSP90AA1, HSP90AB1, HSPG2, IER3, IFI6, IL1B, IL1RN, ITGB2, LAPTM5, LCP1, MACROH2A1, MCL1, MMP14, MMP9, MSN, MTDH, MYL6, NRG4, OAZ1, PABPC1, PABPC4, PFDN5, PFN1, PHLDA1, PLAUR, PLIN2, PPT1, PRDX1, PSAP, RAB31, RACK1, RGS16, RHOA, RLF, RPL11, RPL15, RPL18, RPL23, RPL27, RPL27A, RPL30, RPL31, RPL32, RPL35A, RPL37, RPL37A, RPL38, RPL5, RPL8, RPLP1, RPLP2, RPS11, RPS12, RPS14, RPS16, RPS18, RPS19, RPS21, RPS24, RPS27A, RPS29, RPS3, RPS4X, RPS6, RPS8, S100A4, S100A6, SDC2, SERF2, SH3BGRL3, SLC20A1, SMAP2, SPP1, SQSTM1, SRGN, TAGLN2, TIMP1, TMED9, TMSB10, TPT1, TUBA1B, TYROBP, UBA52, UBB, UBC, UQCRH, YBX1, YWHAB, ZMPSTE24

Column: 41598_2022_25524_MOESM5_ESM.xlsx-gene_symbol-From
Caption: poorer than those of genes selected by TD-based unsupervised FE (Table S2D and Data **S5**)  Supplementary Information 5
Genes (131): ACTB, ACTG1, ACTN1, ACTN4, APLP2, ARF1, ARPC2, ATP5MC3, ATP5MG, B2M, BTG1, CALM2, CALR, CANX, CAP1, CCL20, CD63, CD81, CDKN1A, CFL1, CHCHD2, CHI3L1, CSDE1, CTSD, CXCL8, DBI, DUSP6, EEF2, EIF4G2, ENO1, FAU, FCER1G, FTH1, FTL, GAPDH, GDF15, GRN, HLA-A, HLA-B, HMGA1, HNRNPU, HSP90AA1, HSP90AB1, HSPG2, IER3, IFI6, IL1B, IL1RN, ITGB2, LAPTM5, LASP1, LCP1, MACROH2A1, MCL1, MMP14, MMP9, MSN, MTDH, MYL6, NRG4, OAZ1, PABPC1, PABPC4, PFDN5, PFN1, PHLDA1, PLAUR, PLIN2, PPT1, PRDX1, PSAP, RAB31, RACK1, RGS16, RHOA, RLF, RPL11, RPL15, RPL18, RPL23, RPL27, RPL27A, RPL30, RPL31, RPL32, RPL35A, RPL37, RPL37A, RPL38, RPL5, RPL8, RPLP1, RPLP2, RPS11, RPS12, RPS14, RPS16, RPS18, RPS19, RPS21, RPS24, RPS27A, RPS29, RPS3, RPS4X, RPS6, RPS8, S100A4, S100A6, SDC2, SERF2, SH3BGRL3, SLC20A1, SMAP2, SPP1, SQSTM1, SRGN, TAGLN2, TIMP1, TMED9, TMSB10, TPT1, TUBA1B, TYROBP, UBA52, UBB, UBC, UQCRH, YBX1, YWHAB, ZMPSTE24

Column: 41598_2022_25524_MOESM5_ESM.xlsx-gene_symbol-To
Caption: poorer than those of genes selected by TD-based unsupervised FE (Table S2D and Data **S5**)  Supplementary Information 5
Genes (135): ACTB, ACTG1, ACTN1, ACTN4, APLP2, ARPC2, ATP5MC3, ATP5MG, B2M, BTG1, CALM2, CALR, CANX, CAP1, CCL20, CD63, CD81, CDKN1A, CFL1, CHCHD2, CHI3L1, CSDE1, CTSD, CXCL8, DBI, DUSP6, EEF2, EIF4G2, ENO1, FAU, FCER1G, FTH1, FTL, GAPDH, GDF15, GRN, HLA-B, HMGA1, HNRNPU, HSP90AA1, HSP90AB1, HSPG2, IER3, IFI6, IL1B, IL1RN, ITGB2, LAPTM5, LASP1, LCP1, MCL1, MMP14, MMP9, MSN, MT-ATP6, MT-ATP8, MT-CO1, MT-CO2, MT-CO3, MT-CYB, MT-ND1, MT-ND2, MT-ND3, MT-ND4, MT-ND5, MTDH, MYL6, NRG4, OAZ1, PABPC4, PFDN5, PFN1, PHLDA1, PLAUR, PLIN2, PPT1, PRDX1, PSAP, RAB31, RACK1, RGS16, RHOA, RLF, RPL11, RPL15, RPL18, RPL23, RPL27, RPL27A, RPL30, RPL31, RPL32, RPL35A, RPL37, RPL37A, RPL38, RPL5, RPLP1, RPLP2, RPS11, RPS12, RPS14, RPS16, RPS18, RPS19, RPS21, RPS24, RPS27A, RPS3, RPS4X, RPS6, RPS8, S100A4, S100A6, SDC2, SERF2, SH3BGRL3, SLC20A1, SMAP2, SPP1, SQSTM1, SRGN, TAGLN2, TIMP1, TMED9, TMSB10, TPT1, TUBA1B, TYROBP, UBA52, UBB, UBC, YBX1, YWHAB, ZMPSTE24

Column: 41598_2022_25524_MOESM5_ESM.xlsx-Jensen_DISEASES-Genes
Caption: poorer than those of genes selected by TD-based unsupervised FE (Table S2D and Data **S5**)  Supplementary Information 5
Genes (62): ACTB, ACTG1, ATP5MC3, B2M, CALM2, CALR, CD63, CD81, CDKN1A, CFL1, CHCHD2, CSDE1, CTSD, DBI, DUSP6, EEF2, EIF4G2, FTH1, FTL, GAPDH, GDF15, GRN, HLA-A, HLA-B, HSP90AA1, HSPG2, IER3, IL1B, IL1RN, LAPTM5, LCP1, MMP9, MSN, NRG4, PHLDA1, PLIN2, PPT1, PSAP, RHOA, RLF, RPL18, RPL5, RPLP1, RPLP2, RPS12, RPS14, RPS16, RPS18, RPS21, RPS24, RPS4X, RPS8, S100A6, SLC20A1, SPP1, SQSTM1, SRGN, TIMP1, TPT1, YBX1, YWHAB, ZMPSTE24

Column: 41598_2022_25524_MOESM3_ESM.xlsx-ensembl_gene-ENSG00000002834
Caption: uploaded gene symbols associated with genes to Enrichr and observed various enrichments thereof (Data **S3**)  Supplementary Information 3
Genes (615): ACAP3, ACLY, ACTB, ACTG1, ACTN1, ACTN4, ACTR2, ADAR, ADGRG1, ADGRL2, ADNP, AGRN, AHCY, AHNAK, ALCAM, ALDOA, ANK2, AP2B1, AP2M1, APC2, APEX1, APLP1, APLP2, APP, ARF1, ARHGDIA, ARHGEF2, ARPC2, ASS1, ATF4, ATF5, ATN1, ATP1A3, ATP2A2, ATP5F1A, ATP5F1B, ATP5MC2, ATP5MC3, ATP5MG, ATP9A, B2M, B4GALNT4, BAG6, BASP1, BAZ1B, BCAT1, BRD2, BSG, BTF3, BTG1, C14orf132, CACNA2D1, CADM1, CADM3, CALM1, CALM2, CALM3, CALR, CANX, CAP1, CAPRIN1, CBX5, CCL20, CCND1, CCNI, CCT3, CCT7, CD24, CD63, CD81, CDC42, CDC42EP3, CDH13, CDH2, CDK5R1, CDK6, CDKN1A, CEBPG, CELF2, CELSR2, CENPF, CFL1, CHCHD2, CHD3, CHD4, CHGA, CHGB, CHI3L1, CHRNA3, CIRBP, CKB, CLASP2, CLSTN1, CLTC, CLU, CNBP, CNN3, CNOT1, CNTN1, CPE, CPLX2, CRABP1, CRMP1, CSDE1, CSNK1E, CTNNB1, CTSD, CXCL8, DBI, DBN1, DCAF7, DCTN1, DCX, DDR1, DDR2, DDX17, DDX21, DDX5, DHCR24, DLK1, DNAJA1, DNER, DPYSL2, DPYSL3, DPYSL5, DUSP6, DYNC1H1, DYNLL2, EBF3, EEF1A1, EEF1A2, EEF1B2, EEF1G, EEF2, EIF1, EIF3A, EIF3D, EIF3E, EIF3L, EIF4A2, EIF4B, EIF4EBP1, EIF4G1, EIF4G2, EMILIN1, EML4, ENC1, ENO1, ENO2, ENPP2, EPRS1, EVL, FABP7, FADS1, FADS2, FAM222A, FASN, FAU, FCER1G, FDFT1, FGFBP3, FLNA, FNBP1L, FOXG1, FOXM1, FSCN1, FTH1, FTL, FUS, FXYD6, G3BP2, GAL, GANAB, GAP43, GAPDH, GARS1, GATA2, GATA3, GDF15, GDI1, GNAI2, GNAS, GNB1, GNG2, GPC2, GPM6A, GPM6B, GRN, GSTP1, H1-0, H1-10, H1-2, H1-4, H1-5, H2AC11, H3-3A, H3-3B, HAND2, HDGF, HDLBP, HLA-A, HLA-B, HMGA1, HMGB1, HMGB2, HMGCR, HMGCS1, HMGN2, HNRNPA0, HNRNPA1, HNRNPA2B1, HNRNPA3, HNRNPC, HNRNPD, HNRNPDL, HNRNPF, HNRNPH1, HNRNPK, HNRNPU, HNRNPUL1, HSBP1, HSP90AA1, HSP90AB1, HSP90B1, HSPA5, HSPA8, HSPA9, HSPD1, HSPG2, HUWE1, HYOU1, IARS1, ID4, IDS, IER3, IFI6, IGF2, IGFBP2, IGFBP3, IL1B, IL1RN, ILF2, ILF3, INA, INSM2, IPO9, ISLR2, ITGB2, JPT1, JUND, KHDRBS1, KHSRP, KIDINS220, KIF1A, KIF1B, KIF21B, KIF26A, KIF3C, KIF5A, KIF5B, KIF5C, KLC1, KMT2A, KPNB1, L1CAM, LAPTM5, LARP1, LCP1, LDHB, LGALS1, LMO4, LONP1, LRBA, LRP1, LSS, LTAP1, MAB21L2, MACROH2A1, MAGED1, MAGED2, MAP1B, MAP2, MAP4, MAP6, MAPRE2, MAPT, MARCKS, MARCKSL1, MAT2A, MATR3, MCL1, MKI67, MLLT11, MMP14, MMP9, MORF4L1, MRFAP1, MSMO1, MSN, MTDH, MVD, MYCN, MYH9, MYL6, MYO5A, NACA, NAP1L1, NCAM1, NCAN, NCOR2, NDFIP1, NDRG4, NEFL, NEFM, NELL2, NES, NEUROG2, NFE2L1, NGRN, NLGN2, NMNAT2, NNAT, NOLC1, NONO, NPM1, NR2F1, NR2F2, NREP, NRG4, NRXN2, NSD1, NSD2, NSG1, NSG2, NTRK2, NUCKS1, NUCLEOLIN, NUDT3, OAZ1, OGA, ONECUT3, P4HB, PABPC1, PABPC4, PAFAH1B1, PARP1, PBX1, PCSK1N, PDZD4, PEA15, PEBP1, PEG10, PFDN5, PFN1, PFN2, PGM2L1, PGRMC1, PHLDA1, PHOX2A, PIP4K2B, PJA2, PKD1, PKIA, PKM, PLAUR, PLD3, PLIN2, PLPPR3, PLXNA1, PNOC, PPIA, PPP1R15A, PPP2R1A, PPT1, PRDX1, PRDX6, PRKDC, PROX1, PRPF8, PRPH, PRRC2A, PRRC2C, PSAP, PSAT1, PTBP1, PTMA, PTMS, PTN, PTPRS, PTPRZ1, QKI, RAB31, RAB3C, RAB6B, RACK1, RAD21, RAN, RBFOX2, RBM39, RBMX, RET, RGS16, RGS4, RGS5, RHOA, RIMS3, RNF187, RPL10, RPL10A, RPL11, RPL12, RPL13, RPL13A, RPL14, RPL15, RPL18, RPL18A, RPL19, RPL21, RPL22, RPL23, RPL24, RPL26, RPL27, RPL27A, RPL28, RPL29, RPL3, RPL30, RPL31, RPL32, RPL34, RPL35, RPL35A, RPL36, RPL37, RPL37A, RPL38, RPL39, RPL4, RPL41, RPL5, RPL6, RPL7, RPL7A, RPL8, RPL9, RPLP0, RPLP1, RPLP2, RPN2, RPS11, RPS12, RPS13, RPS14, RPS15, RPS16, RPS18, RPS19, RPS2, RPS20, RPS21, RPS23, RPS24, RPS25, RPS27, RPS27A, RPS29, RPS3, RPS3A, RPS4X, RPS5, RPS6, RPS7, RPS8, RPS9, RPSA, RSL1D1, RTN1, RTN3, RTN4, RUFY3, S100A4, S100A6, SARAF, SARS1, SBK1, SCD, SCG2, SCRN1, SDC2, SDC3, SEPTIN11, SEPTIN2, SEPTIN3, SERBP1, SERF2, SERINC1, SET, SF1, SF3B1, SFPQ, SH3BGRL3, SHC1, SHMT2, SLC10A4, SLC1A5, SLC25A3, SLC25A6, SLC38A1, SLC38A2, SLC3A2, SLC7A1, SLC7A5, SLIT3, SMAP2, SMARCA4, SMC4, SNCG, SNRNP200, SNRPN, SON, SOX11, SOX2, SOX4, SPARC, SPP1, SPRY4, SPTAN1, SPTBN1, SQLE, SQSTM1, SREBF2, SRGN, SRRM2, SSR2, STC2, STMN1, STMN2, STMN3, STMN4, STXBP1, SURF4, SV2A, SYP, SYT11, SYT4, TAGLN2, TARS1, TBX3, TCF4, TGFBI, TIMP1, TMBIM6, TMEFF1, TMOD2, TMSB10, TMSB4X, TNRC18, TOMM20, TOP2A, TOP2B, TPR, TPT1, TRIB3, TRIM2, TRIM28, TRIM67, TSC22D1, TTC3, TTR, TTYH1, TTYH3, TUBA1A, TUBA1B, TUBB, TUBB2A, TUBB2B, TUBB3, TUBB4B, TYROBP, UBA1, UBA52, UBAP2L, UBB, UBC, UCHL1, UNC5B, UNC5C, UQCRH, USP11, USP22, VAMP2, VAT1, VAT1L, VGF, VIM, WAC, WDR82, WLS, XPOT, XPR1, XRCC5, YARS1, YBX1, YWHAB, YWHAE, YWHAG, YWHAQ, YWHAZ, ZFP36L1, ZMIZ1, ZMPSTE24, ZNF664, ZNF704

Column: 41598_2022_25524_MOESM3_ESM.xlsx-gene_symbol-From
Caption: uploaded gene symbols associated with genes to Enrichr and observed various enrichments thereof (Data **S3**)  Supplementary Information 3
Genes (616): ACAP3, ACLY, ACTB, ACTG1, ACTN1, ACTN4, ACTR2, ADAR, ADGRG1, ADGRL2, ADNP, AGRN, AHCY, AHNAK, ALCAM, ALDOA, ANK2, AP2B1, AP2M1, APC2, APEX1, APLP1, APLP2, APP, ARF1, ARHGDIA, ARHGEF2, ARPC2, ASS1, ATF4, ATF5, ATN1, ATP1A3, ATP2A2, ATP5F1A, ATP5F1B, ATP5MC2, ATP5MC3, ATP5MG, ATP9A, B2M, B4GALNT4, BAG6, BASP1, BAZ1B, BCAT1, BRD2, BSG, BTF3, BTG1, C14orf132, CACNA2D1, CADM1, CADM3, CALM1, CALM2, CALM3, CALR, CANX, CAP1, CAPRIN1, CBX5, CCL20, CCND1, CCNI, CCT3, CCT7, CD24, CD63, CD81, CDC42, CDC42EP3, CDH13, CDH2, CDK5R1, CDK6, CDKN1A, CEBPG, CELF2, CELSR2, CENPF, CFL1, CHCHD2, CHD3, CHD4, CHGA, CHGB, CHI3L1, CHRNA3, CIRBP, CKB, CLASP2, CLSTN1, CLTC, CLU, CNBP, CNN3, CNOT1, CNTN1, CPE, CPLX2, CRABP1, CRMP1, CSDE1, CSNK1E, CTNNB1, CTSD, CXCL8, DBI, DBN1, DCAF7, DCTN1, DCX, DDR1, DDR2, DDX17, DDX21, DDX5, DHCR24, DLK1, DNAJA1, DNER, DPYSL2, DPYSL3, DPYSL5, DUSP6, DYNC1H1, DYNLL2, EBF3, EEF1A1, EEF1A2, EEF1B2, EEF1G, EEF2, EIF1, EIF3A, EIF3D, EIF3E, EIF3L, EIF4A2, EIF4B, EIF4EBP1, EIF4G1, EIF4G2, EMILIN1, EML4, ENC1, ENO1, ENO2, ENPP2, EPRS1, EVL, FABP7, FADS1, FADS2, FAM222A, FASN, FAU, FCER1G, FDFT1, FGFBP3, FLNA, FNBP1L, FOXG1, FOXM1, FSCN1, FTH1, FTL, FUS, FXYD6, G3BP2, GAL, GANAB, GAP43, GAPDH, GARS1, GATA2, GATA3, GDF15, GDI1, GNAI2, GNAS, GNB1, GNG2, GPC2, GPM6A, GPM6B, GRN, GSTP1, H1-0, H1-10, H1-2, H1-4, H1-5, H2AC11, H3-3A, H3-3B, HAND2, HDGF, HDLBP, HLA-A, HLA-B, HMGA1, HMGB1, HMGB2, HMGCR, HMGCS1, HMGN2, HNRNPA0, HNRNPA1, HNRNPA2B1, HNRNPA3, HNRNPC, HNRNPD, HNRNPDL, HNRNPF, HNRNPH1, HNRNPK, HNRNPU, HNRNPUL1, HSBP1, HSP90AA1, HSP90AB1, HSP90B1, HSPA5, HSPA8, HSPA9, HSPD1, HSPG2, HUWE1, HYOU1, IARS1, ID4, IDS, IER3, IFI6, IGF2, IGFBP2, IGFBP3, IL1B, IL1RN, ILF2, ILF3, INA, INSM2, IPO9, ISLR2, ITGB2, JPT1, JUND, KHDRBS1, KHSRP, KIDINS220, KIF1A, KIF1B, KIF21B, KIF26A, KIF3C, KIF5A, KIF5B, KIF5C, KLC1, KMT2A, KPNB1, L1CAM, LAPTM5, LARP1, LASP1, LCP1, LDHB, LGALS1, LMO4, LONP1, LRBA, LRP1, LSS, LTAP1, MAB21L2, MACROH2A1, MAGED1, MAGED2, MAP1B, MAP2, MAP4, MAP6, MAPRE2, MAPT, MARCKS, MARCKSL1, MAT2A, MATR3, MCL1, MKI67, MLLT11, MMP14, MMP9, MORF4L1, MRFAP1, MSMO1, MSN, MTDH, MVD, MYCN, MYH9, MYL6, MYO5A, NACA, NAP1L1, NCAM1, NCAN, NCOR2, NDFIP1, NDRG4, NEFL, NEFM, NELL2, NES, NEUROG2, NFE2L1, NGRN, NLGN2, NMNAT2, NNAT, NOLC1, NONO, NPM1, NR2F1, NR2F2, NREP, NRG4, NRXN2, NSD1, NSD2, NSG1, NSG2, NTRK2, NUCKS1, NUCLEOLIN, NUDT3, OAZ1, OGA, ONECUT3, P4HB, PABPC1, PABPC4, PAFAH1B1, PARP1, PBX1, PCSK1N, PDZD4, PEA15, PEBP1, PEG10, PFDN5, PFN1, PFN2, PGM2L1, PGRMC1, PHLDA1, PHOX2A, PIP4K2B, PJA2, PKD1, PKIA, PKM, PLAUR, PLD3, PLIN2, PLPPR3, PLXNA1, PNOC, PPIA, PPP1R15A, PPP2R1A, PPT1, PRDX1, PRDX6, PRKDC, PROX1, PRPF8, PRPH, PRRC2A, PRRC2C, PSAP, PSAT1, PTBP1, PTMA, PTMS, PTN, PTPRS, PTPRZ1, QKI, RAB31, RAB3C, RAB6B, RACK1, RAD21, RAN, RBFOX2, RBM39, RBMX, RET, RGS16, RGS4, RGS5, RHOA, RIMS3, RNF187, RPL10, RPL10A, RPL11, RPL12, RPL13, RPL13A, RPL14, RPL15, RPL18, RPL18A, RPL19, RPL21, RPL22, RPL23, RPL24, RPL26, RPL27, RPL27A, RPL28, RPL29, RPL3, RPL30, RPL31, RPL32, RPL34, RPL35, RPL35A, RPL36, RPL37, RPL37A, RPL38, RPL39, RPL4, RPL41, RPL5, RPL6, RPL7, RPL7A, RPL8, RPL9, RPLP0, RPLP1, RPLP2, RPN2, RPS11, RPS12, RPS13, RPS14, RPS15, RPS16, RPS18, RPS19, RPS2, RPS20, RPS21, RPS23, RPS24, RPS25, RPS27, RPS27A, RPS29, RPS3, RPS3A, RPS4X, RPS5, RPS6, RPS7, RPS8, RPS9, RPSA, RSL1D1, RTN1, RTN3, RTN4, RUFY3, S100A4, S100A6, SARAF, SARS1, SBK1, SCD, SCG2, SCRN1, SDC2, SDC3, SEPTIN11, SEPTIN2, SEPTIN3, SERBP1, SERF2, SERINC1, SET, SF1, SF3B1, SFPQ, SH3BGRL3, SHC1, SHMT2, SLC10A4, SLC1A5, SLC25A3, SLC25A6, SLC38A1, SLC38A2, SLC3A2, SLC7A1, SLC7A5, SLIT3, SMAP2, SMARCA4, SMC4, SNCG, SNRNP200, SNRPN, SON, SOX11, SOX2, SOX4, SPARC, SPP1, SPRY4, SPTAN1, SPTBN1, SQLE, SQSTM1, SREBF2, SRGN, SRRM2, SSR2, STC2, STMN1, STMN2, STMN3, STMN4, STXBP1, SURF4, SV2A, SYP, SYT11, SYT4, TAGLN2, TARS1, TBX3, TCF4, TGFBI, TIMP1, TMBIM6, TMEFF1, TMOD2, TMSB10, TMSB4X, TNRC18, TOMM20, TOP2A, TOP2B, TPR, TPT1, TRIB3, TRIM2, TRIM28, TRIM67, TSC22D1, TTC3, TTR, TTYH1, TTYH3, TUBA1A, TUBA1B, TUBB, TUBB2A, TUBB2B, TUBB3, TUBB4B, TYROBP, UBA1, UBA52, UBAP2L, UBB, UBC, UCHL1, UNC5B, UNC5C, UQCRH, USP11, USP22, VAMP2, VAT1, VAT1L, VGF, VIM, WAC, WDR82, WLS, XPOT, XPR1, XRCC5, YARS1, YBX1, YWHAB, YWHAE, YWHAG, YWHAQ, YWHAZ, ZFP36L1, ZMIZ1, ZMPSTE24, ZNF664, ZNF704

Column: 41598_2022_25524_MOESM3_ESM.xlsx-gene_symbol-To
Caption: uploaded gene symbols associated with genes to Enrichr and observed various enrichments thereof (Data **S3**)  Supplementary Information 3
Genes (591): ACLY, ACTB, ACTG1, ACTN1, ACTN4, ACTR2, ADAR, ADGRG1, ADGRL2, ADNP, AGRN, AHCY, AHNAK, ALCAM, ALDOA, ANK2, AP2B1, AP2M1, APC2, APEX1, APLP1, APLP2, APP, ARHGDIA, ARHGEF2, ARPC2, ASS1, ATF4, ATN1, ATP1A3, ATP2A2, ATP5F1A, ATP5F1B, ATP5MC2, ATP5MC3, ATP5MG, ATP9A, B2M, BAG6, BASP1, BAZ1B, BCAT1, BRD2, BSG, BTF3, BTG1, C14orf132, CACNA2D1, CADM1, CADM3, CALM1, CALM2, CALM3, CALR, CANX, CAP1, CAPRIN1, CCL20, CCND1, CCNI, CCT3, CCT7, CD24, CD63, CD81, CDC42, CDC42EP3, CDH13, CDH2, CDK5R1, CDK6, CDKN1A, CEBPG, CELF2, CELSR2, CENPF, CFL1, CHCHD2, CHD3, CHD4, CHGA, CHGB, CHI3L1, CHRNA3, CIRBP, CKB, CLASP2, CLSTN1, CLTC, CNBP, CNN3, CNOT1, CNTN1, CPE, CPLX2, CRABP1, CRMP1, CSDE1, CTNNB1, CTSD, CXCL8, DBI, DBN1, DCAF7, DCTN1, DCX, DDR2, DDX17, DDX21, DHCR24, DLK1, DNAJA1, DNER, DPYSL2, DPYSL3, DPYSL5, DUSP6, DYNC1H1, DYNLL2, EBF3, EEF1A1, EEF1A2, EEF1B2, EEF1G, EEF2, EIF1, EIF3A, EIF3D, EIF3E, EIF3L, EIF4B, EIF4EBP1, EIF4G1, EIF4G2, EMILIN1, EML4, ENC1, ENO1, ENO2, ENPP2, EPRS1, EVL, FABP7, FADS2, FAM222A, FASN, FAU, FCER1G, FDFT1, FGFBP3, FLNA, FNBP1L, FOXG1, FOXM1, FSCN1, FTH1, FTL, FUS, FXYD6, G3BP2, GAL, GANAB, GAP43, GAPDH, GATA2, GATA3, GDF15, GDI1, GNAI2, GNAS, GNB1, GNG2, GPC2, GPM6A, GPM6B, GRN, GSTP1, H1-0, H1-10, H1-2, H1-4, H1-5, H3-3A, HAND2, HDGF, HDLBP, HLA-B, HMGA1, HMGB1, HMGB2, HMGCR, HMGCS1, HMGN2, HNRNPA0, HNRNPA1, HNRNPA2B1, HNRNPC, HNRNPD, HNRNPDL, HNRNPF, HNRNPH1, HNRNPK, HNRNPU, HNRNPUL1, HSBP1, HSP90AA1, HSP90AB1, HSPA5, HSPA8, HSPA9, HSPD1, HSPG2, HUWE1, HYOU1, IARS1, ID4, IDS, IER3, IFI6, IGF2, IGFBP2, IGFBP3, IL1B, IL1RN, ILF2, ILF3, INA, INSM2, IPO9, ISLR2, ITGB2, JPT1, KHDRBS1, KIDINS220, KIF1A, KIF1B, KIF21B, KIF26A, KIF3C, KIF5A, KIF5B, KIF5C, KLC1, KMT2A, KPNB1, L1CAM, LAPTM5, LARP1, LASP1, LCP1, LDHB, LGALS1, LMO4, LONP1, LRBA, LRP1, LSS, MAB21L2, MAGED1, MAGED2, MAP1B, MAP2, MAP4, MAP6, MAPRE2, MAPT, MARCKS, MARCKSL1, MAT2A, MATR3, MCL1, MKI67, MLLT11, MMP14, MMP9, MORF4L1, MRFAP1, MSMO1, MSN, MT-ATP6, MT-ATP8, MT-CO1, MT-CO2, MT-CO3, MT-CYB, MT-ND1, MT-ND2, MT-ND3, MT-ND4, MT-ND4L, MT-ND5, MT-ND6, MTDH, MVD, MYCN, MYH9, MYL6, MYO5A, NACA, NAP1L1, NCAM1, NCAN, NCOR2, NDFIP1, NDRG4, NEFL, NEFM, NELL2, NES, NEUROG2, NFE2L1, NGRN, NLGN2, NMNAT2, NNAT, NOLC1, NONO, NPM1, NR2F1, NREP, NRG4, NRXN2, NSD1, NSG1, NSG2, NTRK2, NUCKS1, NUCLEOLIN, NUDT3, OAZ1, OGA, ONECUT3, P4HB, PABPC4, PAFAH1B1, PARP1, PBX1, PCSK1N, PDZD4, PEA15, PEBP1, PEG10, PFDN5, PFN1, PFN2, PGM2L1, PGRMC1, PHLDA1, PHOX2A, PIP4K2B, PJA2, PKIA, PKM, PLAUR, PLD3, PLIN2, PLPPR3, PNOC, PPIA, PPP1R15A, PPP2R1A, PPT1, PRDX1, PRDX6, PRKDC, PROX1, PRPF8, PRPH, PRRC2A, PRRC2B, PRRC2C, PSAP, PSAT1, PTMS, PTN, PTPRS, PTPRZ1, QKI, RAB31, RAB3C, RAB6B, RACK1, RAN, RBFOX2, RBM39, RBMX, RET, RGS16, RGS4, RGS5, RHOA, RIMS3, RNF187, RPL10, RPL10A, RPL11, RPL12, RPL13, RPL13A, RPL14, RPL15, RPL18, RPL18A, RPL19, RPL21, RPL22, RPL23, RPL24, RPL26, RPL27, RPL27A, RPL29, RPL3, RPL30, RPL31, RPL32, RPL34, RPL35, RPL35A, RPL36, RPL37, RPL37A, RPL38, RPL39, RPL4, RPL41, RPL5, RPL6, RPL7, RPL7A, RPL9, RPLP0, RPLP1, RPLP2, RPN2, RPS11, RPS12, RPS13, RPS14, RPS15, RPS16, RPS18, RPS19, RPS2, RPS20, RPS21, RPS24, RPS25, RPS27, RPS27A, RPS3, RPS3A, RPS4X, RPS5, RPS6, RPS7, RPS8, RPS9, RPSA, RSL1D1, RTN1, RTN3, RTN4, RUFY3, S100A4, S100A6, SARAF, SBK1, SCD, SCG2, SCRN1, SDC2, SDC3, SEPTIN11, SEPTIN3, SERBP1, SERF2, SERINC1, SET, SF1, SF3B1, SFPQ, SH3BGRL3, SHC1, SHMT2, SLC10A4, SLC25A3, SLC25A6, SLC38A1, SLC38A2, SLC3A2, SLC7A1, SLC7A5, SLIT3, SMAP2, SMARCA4, SMC4, SNCG, SNRNP200, SNRPN, SOX11, SOX2, SOX4, SPARC, SPP1, SPRY4, SPTAN1, SPTBN1, SQLE, SQSTM1, SREBF2, SRGN, SRRM2, SSR2, STC2, STMN2, STMN3, STMN4, STXBP1, SURF4, SV2A, SYP, SYT11, SYT4, TAGLN2, TARS1, TBX3, TCF4, TGFBI, TIMP1, TMBIM6, TMEFF1, TMOD2, TMSB10, TMSB4X, TNRC18, TOMM20, TOP2A, TPR, TPT1, TPTEP2-CSNK1E, TRIB3, TRIM2, TRIM28, TRIM67, TSC22D1, TTC3, TTR, TTYH1, TTYH3, TUBA1A, TUBA1B, TUBB, TUBB2A, TUBB2B, TUBB3, TUBB4B, TYROBP, UBA1, UBA52, UBAP2L, UBB, UBC, UCHL1, UNC5B, UNC5C, USP11, USP22, VAMP2, VAT1, VAT1L, VGF, VIM, WAC, WDR82, WLS, XPOT, XPR1, XRCC5, YARS1, YBX1, YWHAB, YWHAE, YWHAG, YWHAQ, YWHAZ, ZFP36L1, ZMIZ1, ZMPSTE24, ZNF664, ZNF704

Column: 41598_2022_25524_MOESM4_ESM.xlsx-Sheet1-rownames_mat_all_1_p_adjust_P_BH_0_01
Caption: than 0.01. Gene symbols associated with these 177 i were uploaded to Enrichr (Data **S4**)  Supplementary Information 4
Genes (174): ADARB2, ADCY2, ADGRB3, ADGRL3, ADGRV1, AFF3, AGBL4, ANK3, ANKS1B, ARL15, ASTN2, ATP8A2, ATRNL1, AUTS2, CACNA1A, CACNA1C, CADM1, CADM2, CADPS, CALN1, CCSER1, CDH20, CHRM3, CNTN4, CNTN5, CNTNAP2, CNTNAP5, CSMD1, CSMD3, CTNNA2, CTNNA3, CTNND2, DAB1, DGKB, DLC1, DLG2, DLGAP1, DLGAP2, DMD, DOCK4, DPP10, DPP6, DSCAM, DST, DTNA, ERBB4, ERBIN, ERC2, FBXL7, FGF12, FGF14, FMNL2, FRMD4A, FRMPD4, FSTL5, FYN, GABRG3, GALNT17, GALNTL6, GLIS3, GPC5, GPM6A, GRIA1, GRIA2, GRIA4, GRID2, GRIK1, GRIK2, GRIN2B, GRIP1, GRM5, GRM7, HCN1, HS6ST3, IQCJ-SCHIP1, KAZN, KCNAB1, KCNC2, KCND2, KCNIP4, KCNQ3, KCNQ5, KCTD16, KHDRBS2, KHDRBS3, KIAA1217, LHFPL3, LRP1B, LRRC4C, LRRC7, LRRTM4, LSAMP, LUZP2, MACF1, MACROD2, MAML2, MAN2A1, MAP2, MAP4K4, MCTP1, MDGA2, MEF2C, MSI2, MTUS2, MYT1L, NALF1, NBEA, NEBL, NEGR1, NFIA, NLGN1, NPAS3, NRG3, NRXN1, NRXN3, NTM, NXPH1, OPCML, OXR1, PARD3, PCDH15, PCDH7, PCDH9, PDE4B, PDE4D, PDZD2, PHACTR1, PHLPP1, PIP4K2A, PITPNC1, PLCB1, PPP2R2B, PRKCA, PTPRD, PTPRG, PTPRN2, QKI, RALYL, RASAL2, RBFOX1, RGS6, RGS7, RIMS2, RNF220, ROBO2, RYR2, RYR3, SDK1, SGCZ, SLC1A2, SLC1A3, SLC44A1, SLC4A10, SLC8A1, SNTG1, SORBS1, ST18, STXBP5L, SYN3, SYT1, TAFA2, TCF4, TENM2, THSD7A, TMEM132D, TMTC2, TNR, TRPM3, UNC5D, WWOX, XKR4, ZBTB20, ZNF385D, ZNF804A

Column: 41598_2022_25524_MOESM4_ESM.xlsx-Sheet2-From
Caption: than 0.01. Gene symbols associated with these 177 i were uploaded to Enrichr (Data **S4**)  Supplementary Information 4
Genes (173): ADARB2, ADCY2, ADGRB3, ADGRL3, ADGRV1, AFF3, AGBL4, ANK3, ANKS1B, ARL15, ASTN2, ATP8A2, ATRNL1, AUTS2, CACNA1A, CACNA1C, CADM1, CADM2, CADPS, CALN1, CCSER1, CDH20, CHRM3, CNTN4, CNTN5, CNTNAP2, CNTNAP5, CSMD1, CSMD3, CTNNA2, CTNNA3, CTNND2, DAB1, DGKB, DLC1, DLG2, DLGAP1, DLGAP2, DMD, DOCK4, DPP10, DPP6, DSCAM, DST, DTNA, ERBB4, ERBIN, ERC2, FBXL7, FGF12, FGF14, FMNL2, FRMD4A, FRMPD4, FSTL5, FYN, GABRG3, GALNT17, GALNTL6, GLIS3, GPC5, GPM6A, GRIA1, GRIA2, GRIA4, GRID2, GRIK1, GRIK2, GRIN2B, GRIP1, GRM5, GRM7, HCN1, HS6ST3, KAZN, KCNAB1, KCNC2, KCND2, KCNIP4, KCNQ3, KCNQ5, KCTD16, KHDRBS2, KHDRBS3, KIAA1217, LHFPL3, LRP1B, LRRC4C, LRRC7, LRRTM4, LSAMP, LUZP2, MACF1, MACROD2, MAML2, MAN2A1, MAP2, MAP4K4, MCTP1, MDGA2, MEF2C, MSI2, MTUS2, MYT1L, NALF1, NBEA, NEBL, NEGR1, NFIA, NLGN1, NPAS3, NRG3, NRXN1, NRXN3, NTM, NXPH1, OPCML, OXR1, PARD3, PCDH15, PCDH7, PCDH9, PDE4B, PDE4D, PDZD2, PHACTR1, PHLPP1, PIP4K2A, PITPNC1, PLCB1, PPP2R2B, PRKCA, PTPRD, PTPRG, PTPRN2, QKI, RALYL, RASAL2, RBFOX1, RGS6, RGS7, RIMS2, RNF220, ROBO2, RYR2, RYR3, SDK1, SGCZ, SLC1A2, SLC1A3, SLC44A1, SLC4A10, SLC8A1, SNTG1, SORBS1, ST18, STXBP5L, SYN3, SYT1, TAFA2, TCF4, TENM2, THSD7A, TMEM132D, TMTC2, TNR, TRPM3, UNC5D, WWOX, XKR4, ZBTB20, ZNF385D, ZNF804A

Column: 41598_2022_25524_MOESM4_ESM.xlsx-Sheet2-To
Caption: than 0.01. Gene symbols associated with these 177 i were uploaded to Enrichr (Data **S4**)  Supplementary Information 4
Genes (169): ADARB2, ADCY2, ADGRB3, ADGRL3, ADGRV1, AFF3, AGBL4, ANK3, ANKS1B, ARL15, ASTN2, ATP8A2, ATRNL1, AUTS2, CACNA1A, CACNA1C, CADM1, CADM2, CADPS, CALN1, CCSER1, CDH20, CHRM3, CNTN4, CNTN5, CNTNAP2, CNTNAP5, CSMD1, CSMD3, CTNNA2, CTNNA3, CTNND2, DAB1, DGKB, DLC1, DLG2, DLGAP1, DLGAP2, DMD, DOCK4, DPP10, DPP6, DSCAM, DST, DTNA, ERBB4, ERBIN, ERC2, FBXL7, FGF12, FGF14, FMNL2, FRMD4A, FRMPD4, FSTL5, FYN, GABRG3, GALNT17, GALNTL6, GLIS3, GPC5, GPM6A, GRIA1, GRIA2, GRIA4, GRID2, GRIK1, GRIK2, GRIN2B, GRIP1, GRM5, GRM7, HCN1, HS6ST3, KAZN, KCNAB1, KCNC2, KCND2, KCNIP4, KCNQ3, KCNQ5, KCTD16, KHDRBS2, KHDRBS3, KIAA1217, LHFPL3, LRP1B, LRRC4C, LRRC7, LRRTM4, LSAMP, LUZP2, MACF1, MACROD2, MAML2, MAN2A1, MAP2, MCTP1, MDGA2, MEF2C, MSI2, MTUS2, MYT1L, NALF1, NBEA, NEBL, NEGR1, NFIA, NPAS3, NRG3, NRXN1, NRXN3, NTM, NXPH1, OPCML, OXR1, PARD3, PCDH15, PCDH7, PDE4B, PDE4D, PDZD2, PHACTR1, PHLPP1, PIP4K2A, PITPNC1, PLCB1, PPP2R2B, PRKCA, PTPRD, PTPRG, PTPRN2, QKI, RALYL, RASAL2, RBFOX1, RGS6, RGS7, RIMS2, RNF220, ROBO2, RYR2, RYR3, SDK1, SGCZ, SLC1A2, SLC1A3, SLC44A1, SLC4A10, SLC8A1, SNTG1, ST18, STXBP5L, SYN3, SYT1, TAFA2, TCF4, TENM2, THSD7A, TMEM132D, TMTC2, TNR, TRPM3, UNC5D, WWOX, XKR4, ZBTB20, ZNF385D, ZNF804A

Column: 41598_2022_25524_MOESM1_ESM.xlsx-ensembl_gene-ENSG00000002834
Caption: 565 genes biologically, gene symbols were uploaded to Enrichr7. We observed various enrichments (Data **S1**)  Supplementary Information 1
Genes (536): A2M, ABRACL, ACAP3, ACLY, ACTB, ACTG1, ACTN4, ACTR2, ADD2, ADGRG1, AGRN, ALCAM, ALDOA, ALOX5AP, AMPD3, ANK2, AP2B1, AP2M1, APC2, APLP1, APLP2, APP, ARF1, ARHGAP35, ARHGDIB, ARPC2, ATCAY, ATN1, ATP1A3, ATP2B1, ATP5F1A, ATP5F1B, ATP5MC2, ATP5MC3, ATP5MG, ATP9A, B2M, B4GALNT4, BASP1, BMP8B, BSG, BTF3, BTG1, C14orf132, CADM1, CADM3, CALM1, CALM2, CALM3, CALR, CANX, CAP1, CBX5, CCL20, CCL3, CCND1, CCNI, CD14, CD164, CD24, CD52, CD63, CD81, CD82, CDH13, CDH2, CDK5R1, CDKN1A, CELF2, CELF3, CELF5, CELSR2, CFL1, CHCHD2, CHD3, CHD4, CHI3L1, CHL1, CIRBP, CKB, CLASP2, CLSTN1, CLTC, CLU, CNBP, CNN3, COL6A1, COX6C, COX7C, CPE, CRABP1, CRMP1, CSDE1, CSNK1E, CSTB, CTNNB1, CTSB, CTSD, CXCL13, CXCL8, DBI, DBN1, DCLK1, DCTN1, DCX, DDR1, DDX17, DDX5, DHCR24, DLX1, DNAJA1, DNER, DPYSL2, DPYSL3, DPYSL5, DUSP6, DYNC1H1, DYNLL2, EBF3, EEF1A1, EEF1A2, EEF1G, EEF2, EIF1, EIF3E, EIF4A2, EIF4B, EIF4G2, ELAVL3, ENC1, ENO1, ENO2, EVL, FABP7, FADS1, FADS2, FASN, FAU, FCER1G, FDFT1, FGFBP3, FLNA, FNBP1L, FOXG1, FSCN1, FTH1, FTL, FUS, FXYD6, GAP43, GAPDH, GDF15, GDI1, GNAI2, GNAO1, GNAS, GNB1, GNG2, GPC2, GPM6A, GPM6B, GPX1, GRIK3, GRINA, GRN, GSTP1, H1-0, H1-10, H3-3A, H3-3B, HDGF, HLA-A, HLA-B, HMGA1, HMGB1, HMGB2, HMGCR, HMGCS1, HMGN2, HNRNPA0, HNRNPA1, HNRNPA2B1, HNRNPA3, HNRNPC, HNRNPD, HNRNPDL, HNRNPH1, HNRNPK, HNRNPM, HNRNPU, HNRNPUL1, HSP90AA1, HSP90AB1, HSP90B1, HSPA5, HSPA8, HSPG2, IDS, IER3, IFI6, IFITM3, IGFBP2, IGFBP3, IL1B, IL1RN, ILF3, INA, INHBA, ISLR2, ITGB2, ITM2C, JPT1, JUND, KHDRBS1, KHSRP, KIDINS220, KIF1A, KIF1B, KIF21B, KIF3C, KIF5A, KIF5C, KLC1, L1CAM, LAMB1, LAPTM5, LCP1, LDHB, LGALS1, LMO4, LRP1, LRRC4B, LSS, MACF1, MACROH2A1, MAGED1, MAP1B, MAP2, MAP4, MAP4K4, MAP6, MAPRE2, MAPT, MARCHF6, MARCKS, MARCKSL1, MATR3, MCL1, MEF2C, MLLT11, MMP14, MMP9, MORF4L1, MPRIP, MRFAP1, MSMO1, MSN, MTCL2, MTDH, MYL12A, MYL6, MYO5A, NACA, NAP1L1, NCAM1, NCAN, NDFIP1, NDRG1, NDRG4, NEFL, NEFM, NES, NEUROG2, NFKBIA, NGRN, NMNAT2, NNAT, NONO, NOP53, NPM1, NR2F1, NR2F2, NR3C1, NREP, NRG4, NRGN, NRXN2, NSG1, NSG2, NTRK2, NUCKS1, NUCLEOLIN, NUDT3, OAZ1, OGA, PABPC1, PABPC4, PAFAH1B1, PCSK1N, PDZD4, PEA15, PEBP1, PEG10, PFDN5, PFN1, PFN2, PGM2L1, PHLDA1, PIP4K2B, PJA2, PKIA, PKM, PLAUR, PLD3, PLIN2, PLXNA1, PNOC, PPIA, PPP2R1A, PPT1, PRDX1, PRDX6, PRPH, PRRC2A, PSAP, PTMA, PTMS, PTN, PTPRF, PTPRS, PTPRZ1, QKI, RAB31, RAB3C, RAB6B, RACK1, RAN, RBFOX2, RBMX, RFLNB, RGS1, RGS16, RGS2, RHOA, RIMS3, RPL10, RPL10A, RPL11, RPL12, RPL13, RPL13A, RPL14, RPL15, RPL18, RPL18A, RPL19, RPL21, RPL22, RPL23, RPL24, RPL26, RPL27, RPL27A, RPL28, RPL29, RPL3, RPL30, RPL31, RPL32, RPL34, RPL35, RPL35A, RPL36, RPL37, RPL37A, RPL38, RPL39, RPL4, RPL41, RPL5, RPL6, RPL7, RPL7A, RPL8, RPL9, RPLP0, RPLP1, RPLP2, RPS11, RPS12, RPS13, RPS14, RPS15, RPS16, RPS18, RPS19, RPS2, RPS20, RPS21, RPS24, RPS25, RPS27, RPS27A, RPS28, RPS29, RPS3, RPS3A, RPS4X, RPS5, RPS6, RPS7, RPS8, RPS9, RPSA, RTN1, RTN3, RTN4, RUFY3, S100A10, S100A4, S100A6, SARAF, SAT1, SBK1, SCD, SCRN1, SDC2, SDC3, SEPTIN11, SEPTIN2, SEPTIN3, SERBP1, SERF2, SERINC1, SERPINE2, SET, SFPQ, SH3BGRL3, SLC1A3, SLC20A1, SLC25A3, SLC25A6, SLC38A1, SMAP2, SMARCA4, SNCG, SNRPN, SOX11, SOX2, SOX4, SPAG9, SPARC, SPP1, SPTAN1, SPTBN1, SQLE, SQSTM1, SREBF2, SRGN, SRRM2, STMN1, STMN2, STMN3, STXBP1, SV2A, SYP, SYT1, SYT11, SYT13, SYT4, TAGLN2, TERF2IP, TGFBI, TIMP1, TKT, TMBIM6, TMEFF1, TMEM123, TMEM158, TMOD2, TMSB10, TMSB4X, TNC, TNRC18, TOP2A, TOP2B, TPI1, TPT1, TREM2, TRIB2, TRIM2, TRIM28, TRIM67, TRIO, TSC22D1, TTC3, TTR, TTYH1, TTYH3, TUBA1A, TUBA1B, TUBA1C, TUBB, TUBB2A, TUBB2B, TUBB3, TXNIP, TYROBP, UBA1, UBA52, UBC, UBN2, UCHL1, UQCRH, USP11, USP22, VAMP2, VAT1, VCAN, VGF, VIM, WDR82, WLS, XPR1, XRCC5, YBX1, YWHAB, YWHAE, YWHAG, YWHAH, YWHAQ, YWHAZ, ZFP36L1, ZIC1, ZMIZ1, ZMPSTE24
